Source: Rummagene, which extracts columns of genes from supplementary tables. Genes are given as human symbols even where the study used another organism, and not in the table's order.

Genes (7): HLA-DPA1, HLA-DQB2, HLA-G, CYP21A2, HLA-DQB1, HSPA1A, HLA-DQA2
Column: 41467_2022_35389_MOESM6_ESM.xlsx-Supplementary_Data_3-Supplementary_Data_3_The_genes_with_allele-specific_expression
Caption: exhibit allele-specific expression (adjusted P value ≤ 0.05) (Supplementary Fig. 7a and Supplementary Data **3**)  Supplementary Data 3

Paper: PMC9810730
